Gene lists read by software from the paper's tables and supplementary files (Rummagene). Names were converted to human gene symbols, whatever the organism studied; row order is not kept.

Genes (95): ADM, AKAP12, AKIP1, AREG, ARIH1, ATF3, BCL3, BDNF, BHLHE40, BIRC3, CBFB, CCL2, CCL20, CCN2, CCNL1, CD55, CXCL1, CXCL2, CXCL3, CXCL8, DDIT4, DDX10, DUSP1, DUSP4, DUSP5, DUSP6, DUSP8, EFNA1, EGR1, EMP1, FERMT2, FOS, FOSL1, FOXO1, FST, GEM, GJA1, GPRC5A, IER2, IER3, IL6, INSIG2, IRS2, JUN, JUNB, KLF5, KLF6, LDLR, LIF, LUZP1, MAFF, MAP2K3, MAPK6, MCL1, MMD, NAB1, NFIL3, NFKBIA, NR4A1, NR4A2, NR4A3, NRG1, PDE4B, PHC2, PHLDA1, PLAU, PLAUR, PMAIP1, PMP22, PPP1R15A, PTGS2, RC3H2, RGS2, RND3, SERTAD2, SINHCAF, SLC38A2, SMOX, SOCS5, SOCS6, SPRY4, STC1, TANK, TFPI2, TIPARP, TNFAIP2, TNFAIP3, TNFRSF21, TOB2, TOP1, TRIB1, VEGFA, VPS37B, WEE1, ZNF331
Column: pone.0017509.s001.xls-Supp_Table_1A-Gene_name
Caption: MAPK cascade (p = 1.17E-10) and transcription factors (p = 1.9E-7) (Table 1 and **Table S1**)  Genes upregulated in response to wild-type conidial infection relative to untreated cells.(XLS)  Click here for additional data file

Genes (214): AFAP1, AHR, ALDH3A2, ANAPC15, ANLN, ANP32E, AP1M2, APMAP, APOBEC3B, AR, AREG, ARHGAP11A, ARL6IP5, ASF1B, ASPM, ATAD2, ATP8B1, AURKA, BAAT, BAG3, BARD1, BIRC5, BUB1, BUB1B, CCDC34, CCNA2, CCNB1, CCNB2, CDC25C, CDCA2, CDCA3, CDCA5, CDK6, CDKN3, CENPF, CENPI, CEP55, CHTF8, CIP2A, CKAP2, CKAP5, CLDN1, CLINT1, CLMN, CNKSR3, CNTN1, COQ2, CPT2, CTR9, CXCL5, CYTH3, DBF4B, DCDC2, DDAH1, DDIAS, DEPDC1, DIAPH3, DKK1, DLGAP5, DNAAF10, DNAJA1, DUSP6, ECT2, EDN1, EGR1, EID3, EPB41L2, ESCO2, FBLN1, FEN1, FH, FLRT3, FOS, FRAS1, GADD45A, GAS2L3, GINS1, GPR37, GSK3B, GTSE1, H1-10, H2AC20, H2AC21, H3C10, H4C3, HEXA, HLX, HMGN2, HMMR, HNRNPD, HSP90AA1, HSPA1A, HSPA1B, HSPA4L, HSPA6, HSPH1, IFI30, INCENP, JMJD6, JPT1, KIF11, KIF14, KIF18A, KIF18B, KIF20A, KIF23, KIF2C, KIF4A, KIFC1, KNL1, KNSTRN, KRT4, LBR, LGALS1, LMNB1, MAP1LC3B2, MAP3K1, MELK, MITF, MKI67, MLEC, MOCOS, MRM1, MRPL51, MYBL1, MYBL2, MYO1B, NCAPG, NCAPG2, NCAPH, NCEH1, NEIL3, NF2, NIBAN1, NMT2, NR0B1, NUF2, NUP37, NUSAP1, OARD1, OPN3, ORC6, P3H2, PBK, PCLAF, PDE1C, PDGFC, PDHA1, PEX12, PIR, PKP4, PLEKHJ1, PLK2, PRC1, PRKDC, PRR11, PSG4, PTTG1, QNG1, RAB30, RACGAP1, RBM4, RGS2, RHNO1, RNF43, RPL26L1, RPL41, RRM2, RUMY1, SACK1D, SCN9A, SERPINB9, SERPINH1, SETD7, SFPQ, SHCBP1, SLC27A2, SLC2A3, SLPI, SNRPA, SOX9, SPAG5, SRGAP1, STAT1, STIL, STIP1, STMN1, TACC3, TBL1X, TCP1, TFAP2C, TGFB2, TICRR, TK1, TLCD1, TM7SF3, TMEM231, TNFAIP3, TOP2A, TPX2, TROAP, TSEN15, TXNIP, TYMS, UBE2C, UBE2T, USP13, USP40, VSIR, YOD1, ZC3HAV1, ZKSCAN2, ZNF367, ZWILCH
Column: pone.0017509.s007.xls-Supp_Table_1G-Unnamed_1
Caption: significantly increased the mRNA levels of 259 probes (226 genes) relative to the latter (**Table S7**)  Genes upregulated in response to wild-type CF relative to ΔPrtT CF.(XLS)  Click here for additional data file

Genes (452): ABCA1, ABCC3, ABLIM3, ABR, ABTB3, ACSL4, ACTA2, ACVR1, ADAM19, ADGRG1, AGAP6, AHNAK2, AKAP12, ANKRD44, ANKRD50, AP4M1, APBB2, APPBP2, APPL2, ARAF, ARAP3, ARFGAP3, ARFGEF3, ARHGAP32, ARHGAP5, ARHGEF3, ARID5A, ARL4D, ARNT, ARRDC3, ATF7, ATG2A, ATOSB, ATP13A2, ATXN7L1, AUTS2, B3GNT5, BAIAP2L1, BCAR3, BDKRB1, BDKRB2, BMAL1, BMERB1, BMF, BMP6, BPIFB1, C3orf52, C6orf141, CA5B, CALCOCO1, CAMKK1, CCDC174, CCDC9, CD59, CDCP1, CDH17, CDH4, CDH6, CDK9, CDKN1A, CEBPB, CERK, CHD9, CHFR, CHMP1B, CLDN12, CLDND1, CLIP2, CLMP, CLN8, CMTM3, CNNM2, CNNM4, COL1A1, COL5A1, CORO2B, CP, CSRNP2, CTC1, CTNNB1, CTSD, CTSF, CTSL, CYP1B1, CYTH2, DACT2, DAPK2, DCAF4, DCDC1, DDI2, DDX42, DEDD, DHCR7, DHRS3, DISP1, DKK3, DNAJC12, DNAJC14, DNMBP, DOCK4, DROSHA, DUSP10, DYNLT3, EEIG1, EEPD1, EFR3B, ELK3, ELP3, ENO2, ENO3, ENTPD7, EPB41, EPB41L1, EPHB2, ETS2, EXOC2, EXOC7, F11R, F2R, F2RL1, FAM53C, FBXL2, FBXO32, FBXW10, FBXW10B, FHL3, FHOD3, FNDC3A, FNIP1, FNIP2, FOXN3, FOXP4, FPGS, FRMD5, FRMD8, FST, FSTL4, FURIN, GABBR1, GABRE, GARNL3, GARRE1, GDF15, GFPT2, GGPS1, GHDC, GID4, GLOD4, GLUL, GNL3, GOLGA8A, GOLGA8B, GREM1, GRK5, GSN, HAS2, HDHD3, HID1, HINFP, HNF4A, HOOK2, HSD17B14, HTR1D, IL11, IL17RA, IL4R, INAVA, ING4, INPP4B, INSIG1, IRAK2, ITGA11, ITGA2, ITGA5, ITGB4, ITPRIP, JARID2, JUP, KANK1, KCNAB2, KCNN4, KCTD21, KDM6B, KIAA0513, KIAA1671, KIF16B, KIF3C, KLF11, KLHL24, KLHL26, LAMC2, LDLRAD4, LHFPL2, LIF, LIN37, LITAF, LMCD1, LPCAT1, LPIN3, LRCH3, LRP4, LRRC8C, LRRN2, LTBP3, LUC7L3, LYST, MAGED1, MAGED4, MAP1S, MAP3K14, MAP7, MAPK7, MCL1, MFNG, MICAL2, MLPH, MMD, MMP2, MRAP2, MRAS, MRC2, MSI2, MSTO1, MT1G, MTRR, MTSS1, MYO9B, MYOCD, NAB2, NAT9, NAV1, NAV2, NDRG4, NIPAL1, NIPAL4, NKAIN4, NOP9, NPAS2, NPC1, NPIPB15, NPIPB7, NPR2, NR1D1, NR1H2, NRG1, NRP2, NT5DC3, NT5E, NUBP1, NUDT9, OAS1, OTULINL, P4HA3, PACS1, PANX1, PAPOLG, PAQR5, PC, PCSK5, PDGFA, PFKFB4, PGM2L1, PHLDA1, PHLDB1, PIM1, PIP4P1, PITPNC1, PITPNM1, PITPNM2, PKD1L2, PLA2G4A, PLA2R1, PLAUR, PLCB1, PLCG1, PLEK2, PLEKHA7, PLEKHG2, PLEKHM1, PLIN2, PLK3, PLSCR3, PLXNA3, PMEPA1, PNPLA6, PODXL, POGK, POLR1G, POLR2B, POLR3E, PPARD, PPP1R3B, PPRC1, PRDM10, PREX1, PRICKLE3, PRMT2, PRR5L, PRSS3, PRXL2A, PSD3, PTGES, PTGS2, PTHLH, PTPN3, PTPRK, PXYLP1, PYGO1, QPCT, R3HCC1L, RAB29, RAB31, RAB43, RAI14, RALGAPA2, RAP1GAP, RAP1GAP2, RASA2, RASA3, RASA4, RASEF, RASGRP1, RASGRP3, RASSF10, RASSF2, RHCG, RHOBTB2, RHOU, RIPK1, RND1, RNF25, RPS6KC1, SAP130, SDC4, SEMA4B, SERINC2, SFRP1, SGF29, SH2B3, SH3KBP1, SHISAL1, SHLD1, SIDT1, SIM2, SIPA1L2, SLC14A1, SLC17A5, SLC19A3, SLC20A1, SLC22A23, SLC25A37, SLC2A13, SLC6A16, SLC9B2, SLCO3A1, SMOC1, SMOX, SNAI2, SNRK, SOWAHC, SPHK1, SPIRE2, SPOCK1, SPOPL, SPSB1, SQSTM1, SRSF6, ST3GAL1, ST3GAL5, ST6GAL2, ST6GALNAC6, STARD4, STC1, STEAP3, STK38L, STRA6, STRIP1, STX1A, STX4, SULF2, SUSD6, SYNJ2, SYNRG, SYT13, TAB3, TAF5L, TBC1D10A, TBC1D25, TBC1D3B, TBC1D3C, TBC1D3G, TBXAS1, TCIRG1, TCP11L2, TDP2, TEAD2, TESC, TFF1, TGFB1I1, TGFBR1, TGM2, TIMP3, TINF2, TIPARP, TM4SF19, TM9SF4, TMC7, TMOD1, TNFRSF1A, TNS1, TOM1, TP63, TPRG1L, TPST1, TRAK2, TTLL3, UBALD1, UBAP1, ULK1, UNK, USF1, USP27X, UTP18, UTP25, VASH2, VCAN, VEGFA, VGLL3, VPS41, VSIG10L, WDR12, WIPF1, WIPI1, WWP1, YPEL2, YPEL5, ZFP36L1, ZFP36L2, ZFYVE1, ZHX2, ZNF250, ZNF251, ZNF3, ZNF33A, ZNF408, ZNF48, ZNF503, ZNF526, ZNF641, ZNF786, ZNF8, ZSCAN21
Column: pone.0017509.s008.xls-Supp_Table_1H-Unnamed_1
Caption: genes were significantly reduced in WT-CF-treated cells relative to those treated with ΔPrtT CF (**Table S8**)  Genes downregulated in response to wild-type CF relative to ΔPrtT CF.(XLS)  Click here for additional data file

Genes (312): A1CF, AARS1, ABCA1, ABCB6, ABCC3, ABCC6, ABCG1, ACACA, ACOT13, ACSM3, ADD3, ADH5, ADH6, AGTR1, AKR1C1, ALDH3B1, ALDH6A1, ALG13, ANG, ANGPT1, ANK2, ANK3, ANKHD1-EIF4EBP3, ANKRA2, ANXA13, ASF1A, ASL, ASMTL, ASNS, ASS1, ATF4, ATP5F1C, ATXN1, AUH, BAMBI, BCAS3, BCAT1, BCHE, BCL6, BDH2, BDKRB2, BNIP3L, C1S, C5, CA11, CA12, CALCOCO2, CARS1, CASP9, CBS, CCN2, CCNG2, CCPG1, CD14, CDC16, CDC5L, CDH1, CDK19, CEACAM1, CEBPB, CEBPD, CES1, CFH, CHAC1, CISH, CLMN, CNNM2, COL4A3, CORO2A, CPD, CPS1, CREB3L1, CRYM, CSTA, CSTPP1, CTDSP2, CTSH, CYFIP2, CYP4F3, DAB2, DAPK1, DDIT4, DEPTOR, DHRS3, DIAPH2, DLG3, DNAH3, DNASE2, DZIP3, EFNA1, EIF4EBP1, EPOR, EPRS1, ERBB3, F5, FAM13A, FAM149A, FGA, FGB, FGG, FGL1, FMO5, FNBP1L, FOXA2, FOXN3, FRAS1, FRAT1, FTH1, FYN, GADD45B, GAS2, GCA, GCLC, GCLM, GDPD5, GFOD1, GLRX, GOLGA8G, GRAMD4, GSAP, GSTA1, H2AC6, HEG1, HERPUD1, HES1, HGD, HHIPL2, HILPDA, HLA-DMB, HMGCL, HMGCS2, HMOX1, HNMT, HNRNPA3, HOXB2, IARS1, IDH1, IFIT1, IFT27, IRS2, ITGB5, KANK1, KCNJ2, KIF21B, KLF9, KLHDC2, KRT4, KYAT3, LGR4, LGSN, MANSC1, MAOA, MAP1A, MAP2, MB, MCM3AP, MID1IP1, MMD, MMUT, MNT, MSH5, MSRB2, MTHFD2, MTSS1, MTUS1, MXI1, MYLIP, N4BP1, N4BP2L2, NAMPT, NFE2L2, NIBAN1, NMRK1, NNMT, NR0B1, NR1H4, NREP, NUP62CL, NUPR1, OPHN1, ORAI3, PAMR1, PAPPA, PAX8, PBLD, PBX1, PCDH9, PCK2, PCYOX1L, PDCD4, PDE8A, PDE8B, PDGFC, PDGFRL, PDK2, PELI2, PER2, PGRMC2, PHGDH, PHKB, PIR, PLA2G6, PLCXD1, PLD1, PLXNA2, PLXNC1, PMAIP1, PPFIBP2, PRKCH, PSAT1, PSIP1, PSPH, PTCH1, PXMP4, PYCR1, R3HDM2, RAB20, RAB26, RAB4B, RAP1GAP, RBCK1, RBKS, RECK, RFTN1, RGL1, RHOBTB1, RIOK3, RNASE4, RNF128, RNF43, RSL24D1, S100P, SCD, SCD5, SCNN1A, SEL1L3, SELENBP1, SERPINA3, SERPINA6, SERPINI1, SFRP4, SIDT2, SIRT3, SLC11A1, SLC17A3, SLC1A4, SLC1A5, SLC23A2, SLC24A1, SLC2A3, SLC30A3, SLC3A1, SLC43A1, SLC46A3, SLC67A1, SLC7A1, SLC7A11, SLC7A7, SLPI, SNAP25, SPAG16, SPATA7, SPTSSA, SREBF1, ST8SIA4, STAT4, STC2, STEAP1, TARS1, TBC1D5, TBL1X, TFDP2, THSD7A, TIMM44, TM4SF20, TMEM135, TOM1L1, TOR3A, TP53, TP63, TPD52L1, TRAK1, TRAPPC6A, TRIB3, TRIM14, TRIM9, TRPA1, TSC22D3, TXNIP, UGT2B15, ULK1, UNC13B, USH1C, USP13, UTY, VEGFA, VLDLR, VWA5A, WNT6, WWC3, XBP1, XPOT, YARS1, YPEL5, ZBTB20, ZCCHC8, ZKSCAN1, ZMAT4, ZMYND8, ZNF467, ZNF747, ZNF783
Column: pone.0017509.s006.xls-Supp_Table_1F-Unnamed_1
Caption: significantly decreased the mRNA levels of 396 probes (324 genes) relative to untreated cells (**Table S6**)  Genes downregulated in response to wild-type CF treatment relative to untreated cells.(XLS)  Click here for additional data file

Genes (286): ABHD2, ACKR3, ACTR5, ADAM19, ADGRA3, AHNAK, AKAP12, ALDH1A3, ANKLE2, AREG, ARFGEF2, ARHGDIA, ATP6V0A2, B3GNT2, BAIAP2, BDNF, BICD2, BMAL2, BPGM, C11orf68, CA8, CAPN15, CAV1, CAV2, CAVIN1, CCDC86, CCL2, CCND1, CCNE2, CD44, CD59, CEMIP, CENPB, CEP83, CHMP2B, CHST11, CLEC2B, CLN8, CNN3, CNOT3, COL4A1, COL4A2, COL5A1, COL7A1, CPA4, CPM, CSRNP2, CST1, CST2, CXCL8, CYP1B1, DAAM1, DCAF17, DCBLD2, DDX11, DEGS1, DKK1, DNAAF2, DNAJB6, DUSP5, DUSP6, DUSP7, DVL1, EFHD2, EGFR, EGLN1, EHD1, EIF5, ELL2, EML1, EMP1, EPHA2, EPHB2, EREG, ETS2, EXOC5, EXT1, EZR, F2R, F2RL1, FA2H, FABP5, FAS, FAT1, FBXL5, FEM1B, FEM1C, FERMT2, FGF2, FGFBP1, FGFR1, FJX1, FOSL1, FOSL2, FST, FSTL3, GABRA5, GAS2L1, GLIPR1, GLS, GPRC5A, GTF3C4, GTSE1, H2AX, H3-3B, HERC4, HIP1, HOMER3, HRH1, HSPA1A, HSPA1B, HSPH1, IGFBP1, IL22RA1, IL27RA, IL33R, IL6R, INO80B, INPP4B, ITGA3, ITGA6, JUN, KIF16B, KIF3A, KLF4, KLF5, KLF6, KRT15, LHFPL6, LMO4, LSR, LYST, MAFF, MAP2K3, MAP3K14, MAP3K2, MAP4K5, MAP7D1, MAPKAPK2, MBD4, MCM10, MDFIC, METAP2, METTL2A, MICAL2, MICALL1, MREG, MRPS12, MSX1, MYBL1, NAV3, NECTIN3, NEFL, NFKB2, NFKBIA, NFKBIE, NFYA, NKX3-1, NME6, NMT2, NOP16, NPAS2, NR5A2, NRG1, NRP2, OAS1, OXTR, P2RY2, PAK2, PALM2AKAP2, PANX1, PAQR5, PARP12, PCGF3, PCYOX1, PDSS1, PHLDA1, PHLDA2, PLAUR, PLCL2, PLEC, PLPP3, PLXNA1, PMEPA1, PODXL, POLRMT, PPARG, PPIF, PPP3CC, PPP3R1, PRSS3, PSD4, PTBP3, PTHLH, PXN, QKI, QRSL1, RAB11FIP1, RAB27B, RAB35, RAB3B, RALA, RAP2A, RBM14, RBPJ, RCOR1, RELB, RGS20, RHOB, RHOF, S100A3, SACS, SBNO2, SEC14L1, SEC24A, SEMA3C, SENP3, SERPINE1, SFN, SFRP1, SGK1, SGMS1, SKP2, SLC26A2, SLC31A2, SLC35A2, SLC39A7, SLC4A7, SLC52A2, SLC67A2, SLC7A6, SMURF2, SOCS2, SOCS5, SOD2, SOS1, SOX4, SOX9, SPAG9, SPOCK1, SPTLC2, SRD5A1, SRRT, SS18, STK10, SYNJ2, SYTL2, TAGLN, TAOK2, TBX3, TFPI2, TGFA, TGFB2, TGFBR3, THBD, THEM6, TIMP3, TLE4, TM4SF1, TMEM158, TMF1, TMX1, TNFRSF12A, TNFRSF9, TOR1AIP1, TRIB1, TRIO, TSC22D2, TSPAN5, TTPAL, TUBB2A, TUBB2B, TUBB3, TUBD1, UBE2Z, VANGL1, VASH2, VEGFC, WWTR1, ZBED4, ZBTB1, ZBTB35, ZFP36L1, ZNF174, ZNF557, ZYX
Column: pone.0017509.s004.xls-Supp_Table_1D-Unnamed_1
Caption: significantly increased the mRNA levels of 357 probes (291 genes) relative to untreated cells (**Table S4**)  Genes upregulated in response to wild-type CF treatment relative to untreated cells.(XLS)  Click here for additional data file

Paper: PMC3055868
